Paper: PMC3977918
Source: Rummagene, which extracts columns of genes from supplementary tables. Genes are given as human symbols even where the study used another organism, and not in the table's order.

Column: tran-4-177.nxml--Unnamed_0
Caption: between miR-190-expressing and control osteosarcoma and glioblastoma cells could result from repression of 6 (**Table 6**)  Table 6. Upstream regulatorsIFNGIFNA2F2IL6NFkB (complex)HNF4A
Genes (32): TMSB15A COL8A1 HFE NECTIN3 UAP1 AMY1A SACS MRPS26 ITPRID2 PLLP ITPA COL6A1 NGF TUBG2 MTX1 ETV4 FHL1 PLIN2 SPATA20 TMEM47 SLC15A3 TXNIP OXTR NAP1L1 CEP135 TSPAN17 HLA-F AMY1B LDLR ALCAM SNTB1 SPDL1

Column: tran-4-177.nxml--Upstream
Caption: between miR-190-expressing and control osteosarcoma and glioblastoma cells could result from repression of 6 (**Table 6**)  Table 6. Upstream regulatorsIFNGIFNA2F2IL6NFkB (complex)HNF4A
Genes (5): HNF4A IFNA2 IFNG F2 IL6
